Source: Rummagene, which extracts columns of genes from supplementary tables. Genes are given as human symbols even where the study used another organism, and not in the table's order.

Genes (24): ACTB ALDOA ENO1 FOSL1 G6PD GAPDH GFPT1 GPI HK2 HMGA2 LDHA PFKL PGAM1 PGD PGK1 PGLS PITX1 PKM RPE RPIA SLC2A1 TALDO1 TKT ZFP57
Column: 12967_2024_6014_MOESM1_ESM.docx-1-Gene

Genes (389): ABCA10 ABCA6 ABCA8 ABCA9 ABCB1 ABCG2 ABI3BP ACKR1 ACSM5 ADAM22 ADAMTS18 ADAMTS19 ADCY5 ADGRF4 ADH1A ADH1B ADH1C ADIPOQ ADM AKAP19 AKR1B10 AKR1B15 ALDH1L1 AMPD1 ANGPTL4 ANK2 ANKRD30A ANO5 AOX1 APOD AQP1 AQP5 AQP6 AQP7 AQP9 AR ARTN ASPA ATP1A2 ATP2A3 ATP8A1 AVPR2 B3GAT1 BANK1 BCL2 BEX5 BLK BMX BPI BTN1A1 BTNL9 C10orf90 C14orf180 C4BPA C5orf46 C6 C7 CA3 CA9 CACNA2D1 CACNB4 CARMIL2 CASP14 CASQ2 CAVIN2 CCDC141 CCL14 CCL19 CCL20 CCL7 CCR7 CD19 CD22 CD300LG CD79A CFAP70 CFAP91 CHAD CHL1 CHRDL1 CHRM1 CIDEA CIDEC CLEC17A CLEC9A CLIC5 CMTM5 CNR1 CNR2 CNTFR COCH COL11A1 COL19A1 COL28A1 COL4A3 COL4A4 COL9A1 COXFA4L2 CR2 CSAG1 CSAG2 CSAG3 CSN3 CXCL1 CXCL14 CXCL3 CXCL5 CXCL8 CXCR5 CYP4X1 CYSLTR1 DDIT4 DIPK1C DMRT2 DNASE1L3 DRD2 DUSP26 DYDC2 EBF2 EDAR EDN3 EDNRB EGF EGFL6 EGLN3 EGR3 EHF ELAPOR1 ELAPOR2 ELF5 ENPP2 EPHA7 ERBB4 FABP4 FABP6 FCER2 FCRL1 FCRL2 FCRL3 FCRL5 FGF2 FGF5 FGFR2 FIBCD1 FLT3 FMO2 FOSL1 FREM1 FRZB FUT3 GABRB3 GAPT GDF10 GFRA1 GFRA2 GIPC2 GJB2 GJB6 GLYAT GPC3 GPD1 GPR174 GPRASP1 GRIA2 GZMK HEPACAM HFM1 HIF3A HLF HMGA2 HMGCLL1 HS3ST4 ID4 IGF1 IGF2BP2 IGFL1 IGSF1 IKZF3 IL1A IL1RN IL33 IL36RN INMT IRAG2 ITIH5 ITIH6 ITM2A IVL JCHAIN KBTBD12 KCNA3 KCNB1 KCND3 KCNH8 KCNIP2 KCNK2 KIAA1755 KIRREL3 KL KLHL14 KLRG1 KRT16 KRT6A KRT6B KRT6C KRT75 LAX1 LCN10 LEP LGR6 LIPE LMO3 LY6D LY9 MAL MARCO MASP1 MCEMP1 MEDAG MEOX1 MEOX2 MLC1 MMP1 MMP12 MMP13 MMP8 MMP9 MMRN1 MPPED2 MRAP MS4A1 MT1H MUC7 MYRIP N4BP2L1 NAP1L2 NDRG1 NEK10 NELL2 NEURL1 NEXMIF NIBAN3 NLGN1 NNAT NPY1R NPY5R NRG3 NRXN1 NTRK2 NTRK3 NXPH4 OGN ORM1 P2RY10 PACSIN1 PADI3 PAEP PAX5 PCDHA4 PCK1 PDK4 PDZK1IP1 PEG3 PFKP PGLYRP4 PGM5 PGR PI16 PI3 PITX1 PKHD1 PKHD1L1 PLA1A PLA2G2A PLA2G2D PLAAT5 PLCXD3 PLD4 PLIN1 PLIN4 PLP1 PNMA8A PNPLA3 POU2AF1 PPP1R14C PPP1R16B PPP1R1A PPP1R3G PREX2 PRG4 PTPRN PTPRT PYHIN1 RAB39B RAET1L RELN RGN RGS7BP RIC3 RIPOR2 RLBP1 RNF157 ROS1 RPRM S100A2 S100A7 S100A7A S100A8 S100A9 S100B S100P SBSN SCGB1D2 SCGB2A1 SCGB2A2 SCGN SCUBE2 SELL SELP SERPINB3 SERPINB4 SFN SH2D1A SKAP1 SLAMF9 SLC11A1 SLC14A1 SLC16A3 SLC28A1 SLC2A1 SLC35F3 SLC38A3 SLC40A1 SLC44A5 SLC6A20 SLC6A4 SLC7A10 SLC7A3 SMOC1 SOX10 SPOCD1 SPP1 SPRR1A SPRR1B SRL SSTR1 STUM SULT1C4 SYCP2 SYT13 TCEAL2 TDO2 TENT5C TFAP2B TGFBI THBS4 THRSP THSD7A THSD7B TLR10 TMEM100 TMEM132C TMEM132E TMEM178A TMEM35A TNFRSF13B TNFRSF13C TNFRSF17 TNXB TRARG1 TRAT1 TREM1 TSHR TSPAN7 TTYH1 VEGFD VIPR2 VIT VSIG2 WFDC3 WIF1 ZBTB16 ZDHHC15 ZFP57 ZMAT1 ZNF233 ZNF572 ZNF711 ZNF831
Column: 12967_2024_6014_MOESM1_ESM.docx-2-Gene_symbol

Paper: PMC11697476
